Paper: PMC4896383
Source: Rummagene, which extracts columns of genes from supplementary tables. Genes are given as human symbols even where the study used another organism, and not in the table's order.

Column: emss-66932.nxml--Source
Caption: extracted from literature [15,32]. The final candidate gene list consisted of 35 unique genes (**Table A1**)  Arsenic detoxification associated candidate genesAmiGO: “arsen” associated ontologyAS3MTASNA1CDKN1ACPEB2CPOXCYP1A1DDX3XFECHGCLCGLRX2GSTO1GSTO2HMOX1MKNK2PPIFPTENRBM4RNF4SLC34A1SRRTTNFRSF11BUROSZFAND1ZFAND2AZFAND2BGene cards: “arsen” associated gene namePOLE3SERPINH1SPDL1Literature: arsenic associated methyl-transferasesDNMT1DNMT3BN6AMT1PEMT
Genes (32): SERPINH1, GCLC, UROS, SPDL1, ZFAND1, RNF4, SRRT, GSTO1, CPOX, DNMT3B, PEMT, DNMT1, GSTO2, CPEB2, HMOX1, TNFRSF11B, DDX3X, PTEN, PPIF, ZFAND2B, GLRX2, GET3, CYP1A1, SLC34A1, MKNK2, POLE3, FECH, AS3MT, RBM4, CDKN1A, HEMK2, ZFAND2A
